Paper: PMC7212925
Source: Rummagene, which extracts columns of genes from supplementary tables. Genes are given as human symbols even where the study used another organism, and not in the table's order.

Column: vdz024_suppl_supplementary_table_s1.docx-0-Gene
Caption: in a Via7 instrument using Fast SYBR Green (Applied Biosystems) and specific primers (Eurogentec; **Supplementary Table S1**)  Click here for additional data file
Genes (14): UNC5B, MAGEC1, HMCN1, FDCSP, PAPPA2, MET, LRIG1, EGFR, AXL, PADI2, SLIT2, ROR1, IGFBP5, IGFBP4
